Paper: PMC5541704
Gene lists read by software from the paper's tables and supplementary files (Rummagene). Names were converted to human gene symbols, whatever the organism studied; row order is not kept.

Column: oncsis201748x3.xlsx-Supplemental_table_3-Supplemental_table_3
Caption: Click here for additional data file
Genes (147): AARSD1, ABLIM3, ACKR1, ACTR10, ADAM29, ANAPC13, ARF6, ARRB2, ATP5PD, ATP6V0E1, BCL2L10, BCL7C, BLOC1S2, C18orf21, C18orf32, C1QC, C1orf54, CACNA2D3, CANX, CCDC90B, CCNJ, CCT8L2, CEBPD, CMTM6, CNBP, CNOT12, COQ10B, CORO1B, COX7A1, CR2, CST3, CYP1B1, DCBLD2, DCUN1D1, DDX50, DHX29, DIPK2A, DPH3, DUSP4, DYNC1H1, DYNLT1, EHD1, EHD4, ELANE, ELOC, ENY2, EPB41L1, EXOC6, EXOSC4, FBXO8, FCER1G, FEM1B, GINM1, GLIPR1, GLIS2, GMFB, GOLM2, GPR52, HIKESHI, HK1, HNRNPF, HPS6, ICOSLG, ISLR, KBTBD8, KPNA4, KRT76, LHFPL2, LMOD1, MAF1, MAML1, MARK2, MAS1, MED31, MGAT2, MGP, MGST3, MRPS16, MRPS28, MYADM, MYL6, NDUFA13, NDUFA2, NDUFB1, NDUFB8, NOL6, ORMDL2, OSGIN2, PEF1, PHF23, PJA2, PLCD3, PLEKHO2, POP4, PTPN18, PTPRA, PURA, RABAC1, RAF1, RASSF8, RBP2, RBP7, RNASEH2C, RRAS, SAR1A, SCAMP1, SCYL3, SEC22A, SERTAD1, SERTAD3, SIRT1, SKP1, SLC15A3, SLC17A6, SLC61A1, SNAP23, SNX11, SOX18, SPG21, SSPN, SSR3, STARD3NL, STAT2, TBCB, THAP1, THAP11, THTPA, TIGD5, TIMM8B, TLR5, TMED3, TMEM176B, TMEM258, TMEM50B, TNFAIP8, TNS1, TRAM1, TRIQK, TRMT112, TRMT61A, TYROBP, UBE2D2, UBTD2, VPS4B, XRCC3, ZBBX, ZNF432

Column: oncsis201748x3.xlsx-Supplemental_table_3-Unnamed_5
Caption: Click here for additional data file
Genes (117): ACO1, ACTR2, AGPAT5, AMPD2, ARGLU1, ASCL1, ASRGL1, ATG9B, ATP4A, C3orf49, C8B, C9, CAMP, CCDC144A, CCL25, CEACAM3, CELSR3, CHCHD3, CIDEB, CLASRP, CLC, CMTM8, CNOT11, CPT2, CWC25, CYLC2, D2HGDH, DHX15, DNASE1, DNMBP, DPH7, DUSP7, DZIP1L, ERAL1, EXOC7, EXOSC5, FNBP4, FOXK1, GABRE, GALNT3, GANAB, GMNN, GNAZ, GPR84, HMBOX1, HSPA8, INSL3, KARS1, KATNIP, KBTBD6, KHDC4, KNTC1, KRT15, LARP1, LGTN, LHB, LOXL2, LUC7L, LYL1, MAN1A1, MRPL37, MYSM1, NCAPD2, NNT, NOP2, NR0B2, OGFOD2, OR8D1, PAN2, PARP6, PDCL, PHAF1, PITRM1, PLA2G6, PNISR, PNN, POLD2, POLE, PRPF4, PSG8, RAB3GAP2, RBM11, RBP5, RHOD, RRP1B, SEC16A, SIN3B, SLC25A3, SLC30A5, SMCR8, SNAPC1, SNAPC4, SRSF1, SUGP2, TAOK1, TCP11L1, TEX55, TIA1, TMEM212, TMEM8B, TMTC2, TNFRSF10B, TRIM56, TRMT2B, TUBE1, UBAP2L, UBE2I, UPK3B, USP24, WASF2, XRCC2, XRCC5, YTHDC1, ZFP42, ZNF202, ZNF85, ZNF91

Column: oncsis201748x2.xlsx-Supplemental_table_2-Supplemental_table_2
Caption: Click here for additional data file
Genes (101): ABCB6, ACAT1, ADH5, AGR2, AKAP12, AKR1A1, AKR1B10, ALDH1A3, ANXA1, APOBEC3B, ARL4C, ASL, ATL3, ATP2C2, BECN1, BIRC3, CARD6, CAV1, CCN1, CLNS1A, CREBRF, CREM, CXCL8, CYC1, DCPS, DEGS1, DEPP1, DNTTIP1, EBPL, ECI2, ELK3, EMP3, EPAS1, ETHE1, ETS1, FAH, FAM50A, FEM1C, FGD6, GALNT12, GEM, GJA3, GMDS, GPNMB, GULP1, H2AC6, H2BC5, H4C8, HDAC9, HIBCH, HSD17B4, HSPB8, IFRD1, KLF10, KRT23, KRT80, LYZ, MAP3K2, MAX, MDK, MMP7, MOSPD1, MVB12A, NDUFAF3, NDUFS4, NIPSNAP2, PDP1, PDXK, PEA15, PGM2L1, PHB2, PHLDA1, PIR, PLK2, PMEPA1, RAB30, RANBP9, RBIS, REG4, RNF111, RNPEP, RRAGC, RUNX2, SAMD9, SCGB2A1, SDR16C5, SELENBP1, SLC18B1, SLC20A1, SLCO1B3, SNRPD1, SPINK1, SSR3, ST6GALNAC1, SUCLG1, TBC1D23, TJP1, TNFRSF10D, TNFSF15, UGT1A6, ZFAND2A
